Paper: PMC8758383
Gene lists read by software from the paper's tables and supplementary files (Rummagene). Names were converted to human gene symbols, whatever the organism studied; row order is not kept.

Column: 12916_2021_2228_MOESM8_ESM.xlsx-Genes-This_table_contains_differential_gene_expression_analysis_by_clinic_referral_status
Caption: who were not (FDR < 0.05 and > 1.25× fold change (Fig. 5B,C, Table **S5**)  Additional file 8: Table S5. Differentially expressed genes and pathways at 24 weeks post infection in convalescent individuals that were clinically referred to a dedicated long COVID clinic, compared to those convalescent individuals who were not
Genes (351): ABCC3, ABLIM3, ACRBP, ADCK1, ADGRA2, ADGRB2, ADPRM, AGPAT1, AHI1, AKAP19, ALOX12, ALPK3, AMOTL1, ANKRD49, ARAP1, ARHGAP6, ARHGEF5, ARPIN, ARVCF, ASAP2, ASNSD1, ATG16L2, ATP5MG, ATP5MJ, ATP8A1, BAHCC1, BDH2, BEND2, BMP6, BRD4, C1orf198, CARD9, CAVIN2, CCDC88B, CCDC9B, CCN3, CD3D, CD3G, CD52, CD69, CDC37L1, CDC42BPB, CDKN1A, CEBPZ, CENPK, CEP57, CEP70, CETN3, CHIT1, CHML, CHST2, CLIP2, CLU, CMPK2, CMTM5, COL7A1, COMMD6, COX6C, COX7A2, COX7B, COX7C, COXFA4, CREBBP, CSF1, CSF1R, CST3, CTDSPL, CTIF, CTSA, CTTN, CYP2S1, DAB2, DAGLA, DAPK1, DENND6B, DGKK, DHX58, DNM3, DPH5, DRC2, DZIP3, EEPD1, EFNB1, EHD3, EIF1AY, EMILIN2, ENG, ENPP4, EPB41L3, ESAM, ESF1, EVI2A, EXTL2, F13A1, FAM13A, FANCA, FBP1, FEZ1, FHL1, FLNA, FMNL1, FSCN1, GAS2L1, GFI1B, GNAZ, GP1BA, GP5, GP6, GP9, GPATCH11, GRAMD4, GRPEL2, GUCY1B1, H4C3, H4C6, HDDC2, HELZ2, HINT1, HMOX1, HOMER3, HSH2D, IDI1, IGF2BP3, IL3RA, INAFM2, INF2, IQSEC2, IRAK1BP1, IRF5, IRF9, ITGA2B, ITGB3, ITGB5, ITM2A, JRKL, KALRN, KBTBD6, KCNH3, KIAA1586, KMT2D, KPNA5, LAMB2, LDHB, LDLRAD3, LGALS9, LGALSL, LHFPL2, LILRA1, LILRB4, LMNA, LOC122513141, LOC400499, LRMDA, LRP1, LRP3, LRRK1, LSM3, MAFB, MAP1A, MARF1, MEIS1, METRNL, MFAP3L, MGLL, MMD, MPIG6B, MPL, MRPL13, MRPL47, MRPL50, MTUS1, MX1, MYADM, MYH9, MYL9, MYLK, MYO15B, MYO7A, MYO9B, NACC2, NBPF10, NDST1, NDUFA5, NDUFAF4, NDUFS4, NFYB, NHSL1, NID1, NOTCH1, NOTCH2, NR4A1, NRGN, NUCB2, OAS3, OASL, OBI1, OR52K2, P2RY12, PAK1IP1, PARVB, PCSK6, PCYT1B, PDE3A, PDE5A, PDGFA, PDLIM1, PEAR1, PF4, PGRMC1, PIK3R6, PIN4, PKHD1L1, PLCB2, PLCB3, PLCH2, PLEC, PLXDC2, PLXNA2, PLXNA4, PLXNB2, POLR2A, PRKACB, PROSER2, PTGIR, PTGS1, PTPRS, PXYLP1, RAB44, RANBP6, RBAK, RBIS, RCCD1, RERE, RETN, RHOBTB1, RNF207, RNF213, RNF31, RPL26, RPL27, RPL30, RPL31, RPL34, RPL35A, RPL37, RPL39, RPS14, RPS15A, RPS18, RPS21, RPS24, RPS27, RPS27L, RPS29, RPS7, RSAD2, RSL24D1, RTN1, RUFY4, RUSC2, RWDD1, S100B, SAMD14, SAP30, SCML1, SCOC, SDC4, SEC14L5, SELP, SF3B6, SH3BGRL2, SH3TC2, SIGLEC1, SIGLEC16, SLC22A1, SLC37A2, SLC45A4, SLC49A3, SMIM26, SNN, SNRPD2, SNRPG, SNX4, SPARC, SPINT1, SPOCD1, SRC, STAB1, STAT2, STON2, SUPT3H, TC2N, TGFB1I1, THBS1, THEMIS, TIMM8B, TIMP1, TLN1, TMCC1, TMEM38A, TMEM40, TNRC18, TRMT10C, TSPAN18, TSPAN33, TSPAN9, TTYH3, TUBB1, TXNDC9, ULK1, UNC93B1, UPK3B, UQCRB, UQCRQ, VBP1, VCL, VIL1, WASF3, XRCC4, ZBED11, ZC3H15, ZCCHC24, ZFY, ZMIZ1, ZNF138, ZNF141, ZNF181, ZNF22, ZNF253, ZNF254, ZNF260, ZNF268, ZNF28, ZNF30, ZNF302, ZNF32, ZNF385A, ZNF441, ZNF485, ZNF502, ZNF594, ZNF678, ZNF680, ZNF708, ZNF721, ZNF761, ZNF816, ZNF823, ZNF845, ZNF879, ZNF91

Column: 12916_2021_2228_MOESM8_ESM.xlsx-Genes-Unnamed_6
Genes (360): ABCC3, ABLIM3, ACRBP, ADCK1, ADGRA2, ADGRB2, ADPRM, AGPAT1, AHI1, AKAP19, ALOX12, ALPK3, AMOTL1, ANKRD49, ARAP1, ARHGAP6, ARHGEF5, ARPIN, ARVCF, ASAP2, ASNSD1, ATG16L2, ATP5MG, ATP5MJ, ATP8A1, BAHCC1, BDH2, BEND2, BMP6, BRD4, C1orf198, CARD9, CAVIN2, CCDC88B, CCDC9B, CCN3, CD3D, CD3G, CD52, CD69, CDC37L1, CDC42BPB, CDKN1A, CEBPZ, CENPK, CEP57, CEP70, CETN3, CHIT1, CHML, CHST2, CLIP2, CLU, CMPK2, CMTM5, COL7A1, COMMD6, COX6C, COX7A2, COX7B, COX7C, COXFA4, CREBBP, CSF1, CSF1R, CST3, CTDSPL, CTIF, CTSA, CTTN, CYP2D7, CYP2S1, DAB2, DAGLA, DAPK1, DENND6B, DGKK, DHX58, DNM3, DPH5, DRC2, DZIP3, EEPD1, EFNB1, EHD3, EIF1AY, EMILIN2, ENG, ENPP4, EPB41L3, ESAM, ESF1, EVI2A, EXTL2, F13A1, FAM13A, FANCA, FBP1, FEZ1, FHL1, FLNA, FMNL1, FSCN1, GAS2L1, GFI1B, GNAZ, GP1BA, GP5, GP6, GP9, GPATCH11, GRAMD4, GRPEL2, GUCY1B1, H4C3, H4C6, HDDC2, HELZ2, HFE, HINT1, HMOX1, HOMER3, HSH2D, IDI1, IGF2BP3, IL3RA, INAFM2, INF2, IQSEC2, IRAK1BP1, IRF5, IRF9, ITGA2B, ITGB3, ITGB5, ITM2A, JRKL, KALRN, KBTBD6, KCNH3, KIAA1586, KMT2D, KPNA5, LAMB2, LDHB, LDLRAD3, LGALS9, LGALSL, LHFPL2, LILRA1, LILRB4, LMNA, LRMDA, LRP1, LRP3, LRRK1, LSM3, MAFB, MAP1A, MARF1, MEIS1, METRNL, MFAP3L, MGLL, MMD, MPIG6B, MPL, MRPL13, MRPL47, MRPL50, MT-ATP6, MT-CO1, MT-CYB, MT-ND1, MT-ND2, MT-ND4, MT-ND5, MT-ND6, MTUS1, MX1, MYADM, MYH9, MYL9, MYLK, MYO15B, MYO7A, MYO9B, NACC2, NBPF10, NDST1, NDUFA5, NDUFAF4, NDUFS4, NFYB, NHSL1, NID1, NOTCH1, NOTCH2, NR4A1, NRGN, NUCB2, OAS3, OASL, OBI1, OR52K2, P2RY12, PAK1IP1, PARVB, PCSK6, PCYT1B, PDE3A, PDE5A, PDGFA, PDLIM1, PEAR1, PF4, PGRMC1, PIK3R6, PIN4, PKHD1L1, PLCB2, PLCB3, PLCH2, PLEC, PLXDC2, PLXNA2, PLXNA4, PLXNB2, POLR2A, PRKACB, PROSER2, PTGIR, PTGS1, PTPRS, PXYLP1, RAB44, RANBP6, RBAK, RBIS, RCCD1, RERE, RETN, RHOBTB1, RNF207, RNF213, RNF31, RPL26, RPL27, RPL30, RPL31, RPL34, RPL35A, RPL37, RPL39, RPS14, RPS15A, RPS18, RPS21, RPS24, RPS27, RPS27L, RPS29, RPS7, RSAD2, RSL24D1, RTN1, RUFY4, RUSC2, RWDD1, S100B, SAMD14, SAP30, SCML1, SCOC, SDC4, SEC14L5, SELP, SF3B6, SH3BGRL2, SH3TC2, SIGLEC1, SIGLEC16, SLC22A1, SLC37A2, SLC45A4, SLC49A3, SLFN12L, SMIM26, SNN, SNRPD2, SNRPG, SNX4, SPARC, SPINT1, SPOCD1, SRC, STAB1, STAT2, STON2, SUPT3H, TC2N, TGFB1I1, THBS1, THEMIS, TIMM8B, TIMP1, TLN1, TMCC1, TMEM38A, TMEM40, TNRC18, TRMT10C, TSPAN18, TSPAN33, TSPAN9, TTYH3, TUBB1, TXNDC9, ULK1, UNC93B1, UPK3B, UQCRB, UQCRQ, VBP1, VCL, VIL1, WASF3, XRCC4, ZBED11, ZC3H15, ZCCHC24, ZFY, ZMIZ1, ZNF138, ZNF141, ZNF181, ZNF22, ZNF253, ZNF254, ZNF260, ZNF268, ZNF28, ZNF30, ZNF302, ZNF32, ZNF385A, ZNF441, ZNF485, ZNF502, ZNF594, ZNF678, ZNF680, ZNF708, ZNF721, ZNF761, ZNF816, ZNF823, ZNF845, ZNF879, ZNF91

Column: 12916_2021_2228_MOESM7_ESM.xlsx-12_wpi_DEGs-Unnamed_0; 12916_2021_2228_MOESM7_ESM.xlsx-12_wpi_DEGs-Unnamed_7
Caption: 2 × 150 bp read pairs (mean 68.2 million per sample) were sequenced (Table **S4**)  Additional file 7: Table S4. RNAseq sample statistics, differentially expressed genes (DEGs), pathway analyses, and adjusting for immune cell populations
Genes (733): ABAT, ABCA13, ABCE1, ABLIM3, ACADM, ACAT1, ACAT2, ACRBP, ACTR6, ADAM28, ADAMTS6, ADH5, ADTRP, AGPAT5, AIF1, AK6, ALOX12, ANKRD12, ANKRD49, ANP32E, ANXA1, AP1S3, APIP, AQP10, ARHGAP32, ARHGAP42, ARHGAP5, ARHGEF17, ARPC3, ARV1, ASF1A, ASNSD1, ATAD5, ATG5, ATP23, ATP5F1C, ATP5F1E, ATP5ME, ATP5MJ, ATP5MK, ATP5PB, ATP5PF, ATP5PO, ATP6V1D, ATP6V1G1, B2M, BAIAP2, BBS12, BCAS2, BCL2, BCL2A1, BDH2, BEND4, BIRC3, BLK, BLOC1S2, BMI1, BNIPL, BPI, BRIX1, BTBD3, BTLA, C12orf57, C1GALT1C1, C1orf198, C4orf46, CAMLG, CAMP, CAPZA1, CAPZA2, CARNS1, CASP3, CASP8AP2, CBX3, CCDC106, CCDC167, CCDC18, CCDC25, CCDC59, CCDC82, CCNB1IP1, CCR3, CCT2, CD19, CD200, CD24, CD3D, CD48, CD52, CD69, CDC37L1, CEACAM6, CEACAM8, CEBPZ, CELSR1, CENPE, CENPQ, CEP20, CEP57, CETN3, CFAP418, CHCHD1, CHML, CHMP2A, CHMP5, CIAO2A, CISD1, CLEC17A, CLEC18A, CLIC1, CLIP2, CMTM2, CMTM5, CMTR2, COA6, COCH, COL13A1, COL6A3, COL7A1, COMMD3, COMMD6, COMMD8, COPS2, COPS4, COQ5, COX6C, COX7A2, COX7B, COX7C, COXFA4, CRIP1, CRISP3, CSNK1G3, CSTA, CTDSPL, CTIF, CTSG, CTTN, CWC15, CXCR4, CYB561A3, DAB2, DBI, DCLK2, DDX50, DEFA4, DEK, DIPK1A, DIXDC1, DMAC1, DNAJA1, DNAJB9, DNAJC10, DNAJC15, DNAJC8, DNM3, DNTTIP2, DPH5, DPM1, DPY30, DRC2, DUSP19, DUSP6, DUT, DYNLT3, E2F5, EEF1A1, EEF1B2, EEF1D, EEF1E1, EEPD1, EFCAB13, EGF, EGFL7, EID1, EIF2A, EIF3E, EIF4A2, ENY2, EPM2A, ERH, ESCO1, ESF1, ETAA1, EVI2A, EXT1, F13A1, FAABTP, FAM162A, FAM3C, FAU, FBL, FBXO22, FBXO5, FCRL2, FCRL3, FCRL5, FCRLA, FGFRL1, FHL2, FIGNL1, FKBP3, FNBP1L, FRG1, FTH1, FUNDC1, GAS2L1, GATM, GCSAML, GDF7, GEMIN2, GEMIN6, GFI1B, GIMAP2, GIMAP7, GLO1, GMFG, GNL2, GNL3, GON7, GP6, GP9, GPATCH11, GPM6A, GPR18, GPT2, GSK3A, GSKIP, GTF2B, GUCY1A1, GUCY1B1, GZMA, H1-3, H4C1, H4C16, H4C2, H4C3, H4C5, H4C8, HAT1, HAUS1, HDGFL3, HIGD1A, HINT1, HMGB1, HMGB2, HMGN3, HNRNPH2, HSP90AA1, HSPA12A, HSPA13, HSPA8, HYLS1, ID3, IDI1, IER3IP1, IFI27, IFIT5, IFNLR1, IFT20, IFT57, IGBP1, IGFBP4, IKZF2, IL10RB, IL7, INPP5F, IRF8, ITGA1, JAM3, JRKL, KBTBD6, KBTBD8, KCNAB3, KCNN4, KIAA1586, KIF15, KIF20B, KIR2DL3, KLF8, KLHL14, KNL1, KPNA5, KRCC1, KTN1, LARP7, LIG4, LILRB2, LOC124906010, LPAR6, LRRC40, LRRCC1, LSM1, LSM3, LSM5, LSM7, LSM8, LTF, LTV1, LYRM2, MAGOH, MAIP1, MAP3K9, MCOLN2, MDFIC, MDH1, MED7, METAP2, METTL18, METTL8, MFAP3L, MIER3, MIS12, MITF, MKRN3, MMADHC, MMP8, MPIG6B, MRFAP1L1, MRPL1, MRPL11, MRPL13, MRPL15, MRPL3, MRPL32, MRPL40, MRPL47, MRPL48, MRPL50, MRPL51, MRPL58, MRPS15, MRPS18C, MRPS21, MRPS33, MSRA, MT2A, MTERF1, MTERF3, MYL12B, MYL6, MYL9, MYO15B, MZT1, NDUFA1, NDUFA5, NDUFA6, NDUFAF4, NDUFAF8, NDUFB1, NDUFB2, NDUFB3, NDUFS3, NDUFS4, NDUFS5, NFIA, NFU1, NFYB, NGDN, NIFK, NIPSNAP3A, NMD3, NME1, NOC3L, NPM1, NRGN, NRXN2, NSA2, NSMCE1, NUDCD1, NUDT15, NUP37, NUP88, NXT2, OBI1, OSGEPL1, OSTC, OXSM, PAIP1, PAK1IP1, PANK1, PAPSS1, PAQR4, PARD3, PAX5, PBDC1, PC, PCMT1, PDE5A, PDGFA, PEG10, PFDN2, PFDN4, PFDN5, PHAX, PHB1, PHF5A, PIGW, PIN4, PLEKHF2, PLRG1, PMAIP1, PNPLA8, PNRC2, POLE4, POLR1F, POLR2K, POLR3GL, POMGNT2, POU5F2, PPIA, PPIG, PPIL1, PPM1H, PPP1R12B, PRDX1, PRKAR2B, PRR33, PRXL2C, PSMA3, PSMA4, PSMC2, PSMC6, PSMD10, PSMD14, PTCRA, PTGER2, PTGS1, PTRHD1, PYURF, RABAC1, RALGPS2, RAN, RANBP6, RARS1, RASGRF1, RASGRP3, RBAK, RBBP8, RBIS, RBPMS2, RCN2, RDH14, RECQL, RIOK2, RMI1, RPA3, RPF1, RPF2, RPL10A, RPL11, RPL12, RPL13A, RPL14, RPL15, RPL19, RPL21, RPL22, RPL22L1, RPL23, RPL23A, RPL24, RPL26, RPL26L1, RPL27, RPL27A, RPL29, RPL3, RPL30, RPL31, RPL32, RPL34, RPL35, RPL35A, RPL36AL, RPL37, RPL39, RPL4, RPL41, RPL5, RPL6, RPL7, RPL8, RPL9, RPLP0, RPLP1, RPS12, RPS14, RPS15A, RPS16, RPS18, RPS20, RPS23, RPS24, RPS25, RPS27, RPS27A, RPS27L, RPS29, RPS3, RPS3A, RPS4X, RPS6, RPS7, RPS8, RPS9, RPSA, RSL1D1, RSL24D1, RTL5, RWDD1, S100A8, S100Z, SACS, SAMD14, SAMD9, SBDS, SCOC, SDK1, SDK2, SELENOF, SERPINE1, SERPINI1, SETD9, SF3B6, SFMBT1, SFR1, SGCB, SGCE, SGO2, SGPP1, SGSM1, SH3BGRL2, SH3BGRL3, SHLD2, SHLD3, SKA2, SLC24A3, SLC2A14, SLC30A4, SLC38A5, SLC44A5, SLC9A7, SLIRP, SLU7, SMAD1, SMC6, SMIM10L1, SMIM15, SMIM19, SMIM20, SMIM30, SMOX, SMTN, SNRPB2, SNRPD1, SNRPD2, SNRPE, SNRPG, SNX2, SNX4, SOD1, SPAG7, SPDL1, SPHK1, SPIN4, SRFBP1, SRGN, SRP14, SRP9, SS18L2, SSB, STAP1, SUB1, SULF2, SVIP, TAF13, TAF7, TAF9, TAX1BP1, TBCA, TCEAL8, TCF19, TCF4, TCF7L2, TDRD9, TGFB1I1, THAP12, THAP2, THAP5, THOC7, TIMM17A, TIMM8B, TIMP1, TMA7, TMCO1, TMEM123, TMEM126A, TMEM126B, TMEM144, TMEM184B, TMEM256, TMEM70, TMSB10, TMSB4X, TMX1, TNFSF4, TOMM20, TOMM22, TOMM7, TOP6BL, TPT1, TRAPPC2L, TREML1, TRIAP1, TRIM59, TRIM66, TRMT10C, TSC22D1, TUBB1, TVP23B, TXN, TXNDC17, TXNDC9, TYW2, UBE2Q2, UBL5, UFC1, UFM1, UGCG, UGT8, UQCRB, UQCRH, UQCRQ, USP1, USP16, VAMP8, VBP1, VIL1, VRK1, WDR5B, WDR89, WFIKKN1, WNT10A, XRCC4, XRRA1, YAE1, YEATS4, ZBED5, ZBED8L, ZBTB1, ZBTB32, ZBTB6, ZC3H15, ZCCHC10, ZDHHC21, ZFAND1, ZFP14, ZFP30, ZFP82, ZMAT2, ZNF10, ZNF138, ZNF14, ZNF141, ZNF146, ZNF17, ZNF180, ZNF181, ZNF184, ZNF208, ZNF22, ZNF226, ZNF253, ZNF254, ZNF260, ZNF267, ZNF268, ZNF273, ZNF28, ZNF302, ZNF32, ZNF37A, ZNF416, ZNF420, ZNF43, ZNF432, ZNF441, ZNF480, ZNF484, ZNF493, ZNF510, ZNF525, ZNF527, ZNF566, ZNF567, ZNF569, ZNF570, ZNF571, ZNF572, ZNF583, ZNF593, ZNF594, ZNF614, ZNF615, ZNF616, ZNF624, ZNF644, ZNF658, ZNF675, ZNF680, ZNF708, ZNF721, ZNF737, ZNF761, ZNF765, ZNF780B, ZNF790, ZNF813, ZNF816, ZNF830, ZNF836, ZNF84, ZNF845, ZNF850, ZNF860, ZNF879, ZNF888, ZNF90, ZNF91, ZNF92, ZRANB3, ZWILCH

Column: 12916_2021_2228_MOESM7_ESM.xlsx-12_wpi_DEGs-Unnamed_6
Genes (744): ABAT, ABCA13, ABCE1, ABLIM3, ACADM, ACAT1, ACAT2, ACRBP, ACTR6, ADAM28, ADAMTS6, ADH5, ADTRP, AGPAT5, AIF1, AK6, ALOX12, ANKRD12, ANKRD49, ANP32E, ANXA1, AP1S3, APIP, AQP10, ARHGAP32, ARHGAP42, ARHGAP5, ARHGEF17, ARPC3, ARV1, ASF1A, ASNSD1, ATAD5, ATG5, ATP23, ATP5F1C, ATP5F1E, ATP5ME, ATP5MJ, ATP5MK, ATP5PB, ATP5PF, ATP5PO, ATP6V1D, ATP6V1G1, B2M, BAIAP2, BBS12, BCAS2, BCL2, BCL2A1, BDH2, BEND4, BIRC3, BLK, BLOC1S2, BMI1, BNIPL, BPI, BRIX1, BTBD3, BTLA, C12orf57, C1GALT1C1, C1orf198, C4orf46, CAMLG, CAMP, CAPZA1, CAPZA2, CARNS1, CASP3, CASP8AP2, CBX3, CCDC106, CCDC167, CCDC18, CCDC25, CCDC59, CCDC82, CCNB1IP1, CCR3, CCT2, CD19, CD200, CD24, CD3D, CD48, CD52, CD69, CDC37L1, CEACAM6, CEACAM8, CEBPZ, CELSR1, CENPE, CENPQ, CEP20, CEP57, CETN3, CFAP418, CHCHD1, CHML, CHMP2A, CHMP5, CHN2, CIAO2A, CISD1, CLEC17A, CLEC18A, CLIC1, CLIP2, CMTM2, CMTM5, CMTR2, COA6, COCH, COL13A1, COL6A3, COL7A1, COMMD3, COMMD6, COMMD8, COPS2, COPS4, COQ5, COX6C, COX7A2, COX7B, COX7C, COXFA4, CRIP1, CRISP3, CSNK1G3, CSTA, CTDSPL, CTIF, CTSG, CTTN, CWC15, CXCR4, CYB561A3, DAB2, DBI, DCLK2, DDX50, DEFA4, DEK, DIPK1A, DIXDC1, DMAC1, DNAJA1, DNAJB9, DNAJC10, DNAJC15, DNAJC8, DNM3, DNTTIP2, DPH5, DPM1, DPY30, DRC2, DUSP19, DUSP6, DUT, DYNLT3, E2F5, EEF1A1, EEF1B2, EEF1D, EEF1E1, EEPD1, EFCAB13, EGF, EGFL7, EID1, EIF2A, EIF3E, EIF4A2, ENY2, EPM2A, ERH, ESCO1, ESF1, ETAA1, EVI2A, EXT1, F13A1, FAABTP, FAM162A, FAM3C, FAU, FBL, FBXO22, FBXO5, FCRL2, FCRL3, FCRL5, FCRLA, FGFRL1, FHL2, FIGNL1, FKBP3, FNBP1L, FRG1, FTH1, FUNDC1, GAS2L1, GATM, GCSAML, GDF7, GEMIN2, GEMIN6, GFI1B, GIMAP2, GIMAP7, GLO1, GMFG, GNL2, GNL3, GON7, GP6, GP9, GPATCH11, GPM6A, GPR18, GPT2, GSK3A, GSKIP, GTF2B, GUCY1A1, GUCY1B1, GZMA, H1-3, H2AC19, H4C1, H4C2, H4C3, H4C5, H4C8, HAT1, HAUS1, HDGFL3, HIGD1A, HINT1, HMGB1, HMGB2, HMGN3, HNRNPH2, HSP90AA1, HSPA12A, HSPA13, HSPA8, HYLS1, ID3, IDI1, IER3IP1, IFI27, IFIT5, IFNLR1, IFT20, IFT57, IGBP1, IGFBP4, IKZF2, IL10RB, IL7, INPP5F, IRF8, ITGA1, JAM3, JRKL, KBTBD6, KBTBD8, KCNAB3, KCNN4, KIAA1586, KIF15, KIF20B, KIR2DL3, KLF8, KLHL14, KNL1, KPNA5, KRCC1, KTN1, LARP7, LIG4, LILRB2, LPAR6, LRRC40, LRRCC1, LSM1, LSM3, LSM5, LSM7, LSM8, LTF, LTV1, LYRM2, MAGOH, MAIP1, MAP3K9, MCOLN2, MDFIC, MDH1, MED7, METAP2, METTL18, METTL8, MFAP3L, MIER3, MIS12, MITF, MKRN3, MMADHC, MMP8, MPIG6B, MRFAP1L1, MRPL1, MRPL11, MRPL13, MRPL15, MRPL3, MRPL32, MRPL40, MRPL47, MRPL48, MRPL50, MRPL51, MRPL58, MRPS15, MRPS18C, MRPS21, MRPS33, MSRA, MT-ATP6, MT-ATP8, MT-CO2, MT-CYB, MT-ND1, MT-ND2, MT-ND3, MT-ND4, MT-ND4L, MT-ND5, MT-ND6, MT2A, MTERF1, MTERF3, MYL12B, MYL6, MYL9, MYO15B, MZT1, NDUFA1, NDUFA5, NDUFA6, NDUFAF4, NDUFAF8, NDUFB1, NDUFB2, NDUFB3, NDUFS3, NDUFS4, NDUFS5, NFIA, NFU1, NFYB, NGDN, NIFK, NIPSNAP3A, NMD3, NME1, NOC3L, NPM1, NRGN, NRXN2, NSA2, NSMCE1, NUDCD1, NUDT15, NUP37, NUP88, NXT2, OBI1, OSGEPL1, OSTC, OXSM, PAIP1, PAK1IP1, PANK1, PAPSS1, PAQR4, PARD3, PAX5, PBDC1, PC, PCMT1, PDE5A, PDGFA, PEG10, PFDN2, PFDN4, PFDN5, PHAX, PHB1, PHF5A, PIGW, PIN4, PLEKHF2, PLRG1, PMAIP1, PNPLA8, PNRC2, POLE4, POLR1F, POLR2K, POLR3GL, POMGNT2, POU5F2, PPIA, PPIG, PPIL1, PPM1H, PPP1R12B, PRDX1, PRKAR2B, PRR33, PRXL2C, PSMA3, PSMA4, PSMC2, PSMC6, PSMD10, PSMD14, PTCRA, PTGER2, PTGS1, PTRHD1, PYURF, RABAC1, RALGPS2, RAN, RANBP6, RARS1, RASGRF1, RASGRP3, RBAK, RBBP8, RBIS, RBPMS2, RCN2, RDH14, RECQL, RIOK2, RMI1, RPA3, RPF1, RPF2, RPL10A, RPL11, RPL12, RPL13A, RPL14, RPL15, RPL19, RPL21, RPL22, RPL22L1, RPL23, RPL23A, RPL24, RPL26, RPL26L1, RPL27, RPL27A, RPL29, RPL3, RPL30, RPL31, RPL32, RPL34, RPL35, RPL35A, RPL36AL, RPL37, RPL39, RPL4, RPL41, RPL5, RPL6, RPL7, RPL8, RPL9, RPLP0, RPLP1, RPS12, RPS14, RPS15A, RPS16, RPS18, RPS20, RPS23, RPS24, RPS25, RPS27, RPS27A, RPS27L, RPS29, RPS3, RPS3A, RPS4X, RPS6, RPS7, RPS8, RPS9, RPSA, RSL1D1, RSL24D1, RTL5, RWDD1, S100A8, S100Z, SACS, SAMD14, SAMD9, SBDS, SCOC, SDK1, SDK2, SELENOF, SERPINE1, SERPINI1, SETD9, SF3B6, SFMBT1, SFR1, SGCB, SGCE, SGO2, SGPP1, SGSM1, SH3BGRL2, SH3BGRL3, SHLD2, SHLD3, SKA2, SLC24A3, SLC2A14, SLC30A4, SLC38A5, SLC44A5, SLC9A7, SLIRP, SLU7, SMAD1, SMC6, SMIM10L1, SMIM15, SMIM19, SMIM20, SMIM30, SMOX, SMTN, SNRPB2, SNRPD1, SNRPD2, SNRPE, SNRPG, SNX2, SNX4, SOD1, SPAG7, SPDL1, SPHK1, SPIN4, SRFBP1, SRGN, SRP14, SRP9, SS18L2, SSB, STAP1, SUB1, SULF2, SVIP, TAF13, TAF7, TAF9, TAX1BP1, TBCA, TCEAL8, TCF19, TCF4, TCF7L2, TDRD9, TGFB1I1, THAP12, THAP2, THAP5, THOC7, TIMM17A, TIMM8B, TIMP1, TMA7, TMCO1, TMEM123, TMEM126A, TMEM126B, TMEM144, TMEM184B, TMEM256, TMEM70, TMSB10, TMSB4X, TMX1, TNFSF4, TOMM20, TOMM22, TOMM7, TOP6BL, TPT1, TRAPPC2L, TREML1, TRIAP1, TRIM59, TRIM66, TRMT10C, TSC22D1, TUBB1, TVP23B, TXN, TXNDC17, TXNDC9, TYW2, UBE2Q2, UBL5, UFC1, UFM1, UGCG, UGT8, UQCRB, UQCRH, UQCRQ, USP1, USP16, VAMP8, VBP1, VIL1, VRK1, WDR5B, WDR89, WFIKKN1, WNT10A, XRCC4, XRRA1, YAE1, YEATS4, ZBED5, ZBED8L, ZBTB1, ZBTB32, ZBTB6, ZC3H15, ZCCHC10, ZDHHC21, ZFAND1, ZFP14, ZFP30, ZFP82, ZMAT2, ZNF10, ZNF138, ZNF14, ZNF141, ZNF146, ZNF17, ZNF180, ZNF181, ZNF184, ZNF208, ZNF22, ZNF226, ZNF253, ZNF254, ZNF260, ZNF267, ZNF268, ZNF273, ZNF28, ZNF302, ZNF32, ZNF37A, ZNF416, ZNF420, ZNF43, ZNF432, ZNF441, ZNF480, ZNF484, ZNF493, ZNF510, ZNF525, ZNF527, ZNF566, ZNF567, ZNF569, ZNF570, ZNF571, ZNF572, ZNF583, ZNF593, ZNF594, ZNF614, ZNF615, ZNF616, ZNF624, ZNF644, ZNF658, ZNF675, ZNF680, ZNF708, ZNF721, ZNF737, ZNF761, ZNF765, ZNF780B, ZNF790, ZNF813, ZNF816, ZNF830, ZNF836, ZNF84, ZNF845, ZNF850, ZNF860, ZNF879, ZNF888, ZNF90, ZNF91, ZNF92, ZRANB3, ZWILCH

Column: 12916_2021_2228_MOESM7_ESM.xlsx-16_wpi_DEGs-Unnamed_0; 12916_2021_2228_MOESM7_ESM.xlsx-16_wpi_DEGs-Unnamed_7
Genes (540): ABCA13, ABCE1, ABLIM3, ACAT1, ACTR6, ADPRM, AIF1, AK6, ANKRD12, ANKRD49, ANXA1, ARHGAP6, ARSD, ASNSD1, ATP23, ATP5F1C, ATP5F1E, ATP5ME, ATP5MJ, ATP5PB, ATP5PF, ATP5PO, ATP6V1D, ATP6V1G1, B2M, BCL2A1, BDH2, BEX2, BIRC3, BLOC1S2, BPI, BRIX1, C12orf57, C15orf61, C1GALT1C1, C1orf198, C7orf25, CAMP, CAPZA1, CAPZA2, CASP3, CASP8AP2, CBX3, CCDC152, CCDC167, CCDC59, CCR3, CCT2, CD3D, CD48, CD52, CD69, CDC37L1, CEACAM6, CEACAM8, CEBPZ, CENPE, CENPQ, CEP57, CETN3, CFAP68, CHCHD1, CHI3L2, CHML, CHMP5, CIAO2A, CISD1, CLEC2B, CLIC1, CLIP2, CMTM2, CMTR2, COA6, COMMD3, COMMD6, COMMD8, COPS2, COPS4, COQ5, COX6C, COX7A2, COX7B, COX7C, COXFA4, CRIM1, CRISP3, CSF1R, CSMD2, CSNK1G3, CSTA, CTNND1, CTSA, CTSG, CTTN, CX3CR1, CXCL8, DAB2, DBI, DCPH1, DDIT3, DEFA4, DIAPH1, DLG5, DMAC1, DNAJA1, DNAJC15, DNTTIP2, DPH5, DPM1, DRC2, DUT, DYNLT2, DYNLT3, EEF1A1, EEF1B2, EEF1E1, EGFL7, EID1, EIF1AY, EIF2A, EIF3E, ELMOD2, ERGIC2, ERH, ESCO1, ESF1, ETAA1, EVI2A, F13A1, FAT4, FAU, FBXO22, FIGNL1, FKBP3, FPGT, GEMIN6, GFI1B, GIMAP2, GIMAP7, GIN1, GMFB, GMFG, GNL3, GON7, GP1BA, GP6, GPATCH11, GPR183, GPR52, GSKIP, GTF2B, GUCY1A1, H4C2, H4C3, HAT1, HAUS1, HCFC1, HDAC10, HDGFL3, HIGD1A, HINT1, HMGB1, HMGB2, HSP90AA1, HSPA13, HYLS1, IDI1, IFI27, IFIT5, IFNGR1, IFT20, IFT57, IFT70A, IFT74, IGBP1, IKZF2, IL2RB, IQGAP1, ITGB3BP, JAM3, JRKL, KBTBD8, KCNAB3, KIAA1586, KIF18A, KIF20B, KIR2DL3, KIR3DL2, KLLN, KRCC1, LAMTOR3, LARP7, LDLRAD3, LIG4, LIPN, LPAR6, LRRCC1, LSM1, LSM3, LSM5, LSM8, LTF, LTV1, LXN, LY96, LYRM2, MAGEH1, MDH1, MED7, METTL18, MITF, MKRN3, MMP8, MPIG6B, MRPL1, MRPL13, MRPL15, MRPL3, MRPL32, MRPL36, MRPL40, MRPL47, MRPL48, MRPL50, MRPL51, MRPS33, MSN, MSRA, MYH9, MYL12B, MYL6, MYL9, MYO16, NAT1, NCR1, NDUFA1, NDUFA5, NDUFA6, NDUFAF4, NDUFAF8, NDUFB2, NDUFB3, NDUFS4, NDUFS5, NEIL3, NFYB, NIFK, NIPSNAP3A, NMD3, NME1, NOC3L, NPM1, NRGN, NSA2, NTSR1, NUDCD1, NUDT15, NXT2, OBI1, OCIAD2, OPHN1, OSTC, PAK1IP1, PAPSS1, PCYT1B, PDE5A, PDGFA, PDLIM1, PFDN4, PFDN5, PGBD4, PHF5A, PIGK, PIK3R3, PMAIP1, PNPLA8, POLR1F, POLR2A, POLR2K, POU5F2, PPA1, PPIA, PPIG, PPIL1, PRDX1, PRKACB, PSMA4, PSMC2, PSMC6, PSMD10, PTCRA, PTGS1, PTRHD1, PYURF, RANBP6, RBAK, RBBP8, RBIS, RBPMS2, RDH14, RGS18, RHOBTB1, RIOK2, RMI1, RPA3, RPF2, RPL10A, RPL11, RPL12, RPL13, RPL13A, RPL15, RPL21, RPL22L1, RPL23, RPL24, RPL26, RPL26L1, RPL27, RPL27A, RPL29, RPL3, RPL30, RPL31, RPL32, RPL34, RPL35, RPL35A, RPL36AL, RPL37, RPL39, RPL4, RPL41, RPL5, RPL6, RPL7, RPL9, RPLP0, RPS12, RPS13, RPS14, RPS15A, RPS16, RPS18, RPS20, RPS21, RPS23, RPS24, RPS25, RPS27, RPS27A, RPS27L, RPS29, RPS3, RPS3A, RPS5, RPS6, RPS7, RPS8, RPS9, RPSA, RSL24D1, RTL5, RWDD1, S100A8, S100A9, SACS, SAMD9, SBDS, SCOC, SERINC1, SERPINE1, SERPINI1, SF3B6, SFR1, SGO2, SH3BGRL2, SH3RF1, SHLD2, SHLD3, SIPA1L1, SLC2A14, SLC35A1, SLIRP, SLU7, SMIM19, SMIM20, SMIM26, SMIM30, SNRPD2, SNRPE, SNRPG, SNX16, SNX4, SPAG1, SPARC, SPRED2, SRC, SRFBP1, SRGN, SRP14, SRP9, SS18L2, SSB, STON2, SUB1, SVIP, TAF13, TAF7, TAF9, TAX1BP1, TCEAL8, TCF7L2, TDRD9, TEX30, THAP12, THAP2, THAP5, THNSL1, TIGD7, TIMM8B, TMA7, TMCO1, TMEM123, TMEM126A, TMEM144, TMEM256, TMEM70, TMX1, TOMM7, TPT1, TRAPPC2B, TRAT1, TRIAP1, TRIM66, TRMT10A, TRMT10C, TUBB1, TWF1, TXN, TXNDC17, TXNDC9, TYW2, UBL5, UFM1, UFSP1, UGCG, UQCRB, UQCRH, UQCRQ, USP1, VASH1, VBP1, VCL, VIL1, VRK1, WDR5B, WDR89, XRCC4, XRRA1, YEATS4, ZBED11, ZBED5, ZBED8L, ZC3H15, ZCCHC10, ZDBF2, ZFHX3, ZFP30, ZMAT2, ZNF10, ZNF107, ZNF138, ZNF14, ZNF141, ZNF146, ZNF17, ZNF181, ZNF184, ZNF208, ZNF22, ZNF226, ZNF253, ZNF254, ZNF260, ZNF267, ZNF268, ZNF273, ZNF28, ZNF302, ZNF32, ZNF354A, ZNF354C, ZNF416, ZNF420, ZNF432, ZNF441, ZNF443, ZNF480, ZNF493, ZNF501, ZNF510, ZNF525, ZNF527, ZNF567, ZNF569, ZNF571, ZNF572, ZNF582, ZNF583, ZNF594, ZNF613, ZNF615, ZNF616, ZNF624, ZNF658, ZNF675, ZNF678, ZNF680, ZNF703, ZNF708, ZNF711, ZNF721, ZNF737, ZNF761, ZNF765, ZNF780B, ZNF813, ZNF816, ZNF830, ZNF836, ZNF84, ZNF845, ZNF85, ZNF850, ZNF879, ZNF888, ZNF90, ZNF91, ZNF92

Column: 12916_2021_2228_MOESM7_ESM.xlsx-16_wpi_DEGs-Unnamed_6
Genes (554): ABCA13, ABCE1, ABLIM3, ACAT1, ACTR6, ADPRM, AIF1, AK6, ANKRD12, ANKRD49, ANXA1, ARHGAP6, ARSD, ASNSD1, ATP23, ATP5F1C, ATP5F1E, ATP5ME, ATP5MJ, ATP5PB, ATP5PF, ATP5PO, ATP6V1D, ATP6V1G1, B2M, BCL2A1, BDH2, BEX2, BIRC3, BLOC1S2, BPI, BRIX1, C12orf57, C15orf61, C1GALT1C1, C1orf198, C7orf25, CAMP, CAPZA1, CAPZA2, CASP3, CASP8AP2, CBX3, CCDC152, CCDC167, CCDC59, CCR3, CCT2, CD3D, CD48, CD52, CD69, CDC37L1, CEACAM6, CEACAM8, CEBPZ, CENPE, CENPQ, CEP57, CETN3, CFAP68, CHCHD1, CHI3L2, CHML, CHMP5, CHN2, CIAO2A, CISD1, CLEC2B, CLIC1, CLIP2, CMTM2, CMTR2, COA6, COMMD3, COMMD6, COMMD8, COPS2, COPS4, COQ5, COX6C, COX7A2, COX7B, COX7C, COXFA4, CRIM1, CRISP3, CSF1R, CSMD2, CSNK1G3, CSTA, CTNND1, CTSA, CTSG, CTTN, CX3CR1, CXCL8, DAB2, DBI, DCPH1, DDIT3, DEFA4, DIAPH1, DLG5, DMAC1, DNAJA1, DNAJC15, DNTTIP2, DPH5, DPM1, DRC2, DUT, DYNLT2, DYNLT3, EEF1A1, EEF1B2, EEF1E1, EGFL7, EID1, EIF1AY, EIF2A, EIF3E, ELMOD2, ERGIC2, ERH, ESCO1, ESF1, ETAA1, EVI2A, F13A1, FAT4, FAU, FBXO22, FIGNL1, FKBP3, FPGT, GEMIN6, GFI1B, GIMAP2, GIMAP7, GIN1, GMFB, GMFG, GNL3, GON7, GP1BA, GP6, GPATCH11, GPR183, GPR52, GSKIP, GTF2B, GUCY1A1, H4C2, H4C3, HAT1, HAUS1, HCFC1, HDAC10, HDGFL3, HIGD1A, HINT1, HMGB1, HMGB2, HSP90AA1, HSPA13, HYLS1, IDI1, IFI27, IFIT5, IFNGR1, IFT20, IFT57, IFT70A, IFT74, IGBP1, IKZF2, IL2RB, IQGAP1, ITGB3BP, JAM3, JRKL, KBTBD8, KCNAB3, KIAA1586, KIF18A, KIF20B, KIR2DL3, KIR3DL2, KLLN, KRCC1, LAMTOR3, LARP7, LDLRAD3, LIG4, LIPN, LPAR6, LRRCC1, LSM1, LSM3, LSM5, LSM8, LTF, LTV1, LXN, LY96, LYRM2, MAGEH1, MDH1, MED7, METTL18, MITF, MKRN3, MMP8, MPIG6B, MRPL1, MRPL13, MRPL15, MRPL3, MRPL32, MRPL36, MRPL40, MRPL47, MRPL48, MRPL50, MRPL51, MRPS33, MSN, MSRA, MT-ATP6, MT-ATP8, MT-CO1, MT-CO2, MT-CYB, MT-ND1, MT-ND2, MT-ND3, MT-ND4, MT-ND4L, MT-ND5, MT-ND6, MYH9, MYL12B, MYL6, MYL9, MYO16, NAT1, NCR1, NDUFA1, NDUFA5, NDUFA6, NDUFAF4, NDUFAF8, NDUFB2, NDUFB3, NDUFS4, NDUFS5, NEIL3, NFYB, NIFK, NIPSNAP3A, NMD3, NME1, NOC3L, NPM1, NRGN, NSA2, NTSR1, NUDCD1, NUDT15, NXT2, OBI1, OCIAD2, OPHN1, OSTC, PAK1IP1, PAPSS1, PCYT1B, PDE5A, PDGFA, PDLIM1, PFDN4, PFDN5, PGBD4, PHF5A, PIGK, PIK3R3, PMAIP1, PNPLA8, POLR1F, POLR2A, POLR2K, POU5F2, PPA1, PPIA, PPIG, PPIL1, PRDX1, PRKACB, PSMA4, PSMC2, PSMC6, PSMD10, PTCRA, PTGS1, PTRHD1, PYURF, RANBP6, RBAK, RBBP8, RBIS, RBPMS2, RDH14, RGS18, RHOBTB1, RIOK2, RMI1, RPA3, RPF2, RPL10A, RPL11, RPL12, RPL13, RPL13A, RPL15, RPL21, RPL22L1, RPL23, RPL24, RPL26, RPL26L1, RPL27, RPL27A, RPL29, RPL3, RPL30, RPL31, RPL32, RPL34, RPL35, RPL35A, RPL36AL, RPL37, RPL39, RPL4, RPL41, RPL5, RPL6, RPL7, RPL9, RPLP0, RPS12, RPS13, RPS14, RPS15A, RPS16, RPS18, RPS20, RPS21, RPS23, RPS24, RPS25, RPS27, RPS27A, RPS27L, RPS29, RPS3, RPS3A, RPS5, RPS6, RPS7, RPS8, RPS9, RPSA, RSL24D1, RTL5, RWDD1, S100A8, S100A9, SACS, SAMD9, SBDS, SCOC, SERINC1, SERPINE1, SERPINI1, SF3B6, SFR1, SGO2, SH3BGRL2, SH3RF1, SHLD2, SHLD3, SIPA1L1, SLC2A14, SLC35A1, SLIRP, SLU7, SMIM19, SMIM20, SMIM26, SMIM30, SNRPD2, SNRPE, SNRPG, SNX16, SNX4, SPAG1, SPARC, SPRED2, SRC, SRFBP1, SRGN, SRP14, SRP9, SS18L2, SSB, STON2, SUB1, SVIP, TAF13, TAF7, TAF9, TAX1BP1, TCEAL8, TCF7L2, TDRD9, TEX30, THAP12, THAP2, THAP5, THNSL1, TIGD7, TIMM8B, TMA7, TMCO1, TMEM123, TMEM126A, TMEM144, TMEM256, TMEM70, TMX1, TOMM7, TPT1, TRAPPC2B, TRAT1, TRIAP1, TRIM66, TRMT10A, TRMT10C, TUBB1, TWF1, TXN, TXNDC17, TXNDC9, TYW2, UBL5, UFM1, UFSP1, UGCG, UQCRB, UQCRH, UQCRQ, USP1, VASH1, VBP1, VCL, VIL1, VRK1, WDR5B, WDR89, XRCC4, XRRA1, YEATS4, ZBED11, ZBED5, ZBED8L, ZC3H15, ZCCHC10, ZDBF2, ZFHX3, ZFP30, ZMAT2, ZNF10, ZNF107, ZNF117, ZNF138, ZNF14, ZNF141, ZNF146, ZNF17, ZNF181, ZNF184, ZNF208, ZNF22, ZNF226, ZNF253, ZNF254, ZNF260, ZNF267, ZNF268, ZNF273, ZNF28, ZNF302, ZNF32, ZNF354A, ZNF354C, ZNF416, ZNF420, ZNF432, ZNF441, ZNF443, ZNF480, ZNF493, ZNF501, ZNF510, ZNF525, ZNF527, ZNF567, ZNF569, ZNF571, ZNF572, ZNF582, ZNF583, ZNF594, ZNF613, ZNF615, ZNF616, ZNF624, ZNF658, ZNF675, ZNF678, ZNF680, ZNF703, ZNF708, ZNF711, ZNF721, ZNF737, ZNF761, ZNF765, ZNF780B, ZNF813, ZNF816, ZNF830, ZNF836, ZNF84, ZNF845, ZNF85, ZNF850, ZNF879, ZNF888, ZNF90, ZNF91, ZNF92

Column: 12916_2021_2228_MOESM7_ESM.xlsx-24_wpi_DEGs-Unnamed_0; 12916_2021_2228_MOESM7_ESM.xlsx-24_wpi_DEGs-Unnamed_6; 12916_2021_2228_MOESM7_ESM.xlsx-24_wpi_DEGs-Unnamed_7
Genes (175): ABCA13, AFF2, AIF1, ATP2C2, ATP5F1E, ATP5ME, ATP5MJ, ATP5PF, ATP5PO, ATP6V1G1, AURKA, B2M, BCL2A1, BDH2, BLOC1S2, C12orf57, CAMP, CD52, CDC42BPA, CDK5R1, CDYL, CEACAM6, CENPE, CHI3L2, CHMP5, CMTM2, CNIH3, COMMD6, COQ5, COX6C, COX7A2, COX7B, COX7C, CRISP3, CSTA, CTSG, DDIT3, DNA2, DNAJA1, DNTTIP2, EEF1A1, EEF1B2, EEF1D, EIF1AY, EIF3E, ELOB, ERH, EVI2A, FAU, GMFG, GSKIP, H2AC21, H4C2, H4C3, H4C5, HAT1, HAUS1, HMGB1, HMGB2, HSP90AA1, HSPG2, IFT20, IKZF2, KIAA1586, KIF14, KIF15, KIF18A, KNL1, LRP12, LSM3, LTF, METTL18, MMP8, MRPL40, MRPL47, MRPL50, MRPL51, MYL12B, MYL6, MZT2B, NCAPG, NDUFA1, NDUFA6, NDUFAF8, NDUFB3, NDUFS5, NEIL3, NRXN3, PAPSS1, PFDN5, PHF5A, POLE2, PPIA, PRDX1, PTRHD1, RPL10A, RPL11, RPL12, RPL13A, RPL18A, RPL21, RPL23, RPL24, RPL26, RPL26L1, RPL27, RPL27A, RPL3, RPL30, RPL31, RPL32, RPL34, RPL35, RPL35A, RPL36AL, RPL37, RPL39, RPL4, RPL41, RPL6, RPL7, RPL9, RPLP0, RPS12, RPS14, RPS15A, RPS16, RPS18, RPS20, RPS21, RPS23, RPS24, RPS25, RPS27, RPS27A, RPS29, RPS3, RPS3A, RPS6, RPS7, RPS8, RPS9, RPSA, RSL24D1, S100A8, SAMD9, SELENOK, SF3B6, SKA3, SLC2A14, SLC2A5, SLC39A1, SNRPD2, SNRPE, SOCS1, SRGN, SS18L2, SWT1, TAF7, TIMM8B, TMA7, TMSB10, TOMM7, TPT1, TXN, TXNDC17, UBL5, UFC1, UQCRB, UQCRH, VRK1, WDR89, ZMAT2, ZNF593, ZNF845
